Paper: PMC11196398
Gene lists read by software from the paper's tables and supplementary files (Rummagene). Names were converted to human gene symbols, whatever the organism studied; row order is not kept.

Column: Table_2.xlsx-Sheet1-subsequent_ubiquitination_family_molecules
Genes (767): ABTB1, ABTB2, ABTB3, ADRM1, AMFR, ANAPC11, ANKFY1, ANKIB1, ARIH1, ARIH2, ARK2C, ARMC5, ASB10, ASB11, ASB13, ASB14, ASB15, ASB16, ASB17, ASB18, ASB2, ASB3, ASB4, ASB5, ASB6, ASB7, ASB8, ASB9, ATG10, ATG3, ATG7, ATRX, ATXN3, ATXN3L, BACH1, BACH2, BAP1, BARD1, BCL6, BCL6B, BFAR, BIRC2, BIRC3, BIRC6, BIRC7, BMI1, BRAP, BRCA1, BRCC3, BTBD1, BTBD10, BTBD17, BTBD2, BTBD3, BTBD6, BTBD7, BTBD8, BTBD9, BTRC, CBL, CBLB, CBLC, CBLL1, CBLL2, CCIN, CCNB1IP1, CCNF, CDC34, CGRRF1, CHFR, CISH, CNOT4, COP1, COPS5, COPS6, CPSF1, CUL9, CYLD, DCST1, DDB1, DPF1, DTX1, DTX2, DTX3, DTX3L, DTX4, DZIP3, ECPAS, ECT2L, EIF3F, EIF3H, ELOA, ENC1, FANCL, FBH1, FBXL12, FBXL13, FBXL14, FBXL15, FBXL16, FBXL18, FBXL2, FBXL20, FBXL3, FBXL4, FBXL5, FBXL6, FBXL7, FBXL8, FBXO10, FBXO11, FBXO15, FBXO16, FBXO17, FBXO2, FBXO21, FBXO22, FBXO24, FBXO25, FBXO27, FBXO28, FBXO3, FBXO30, FBXO31, FBXO32, FBXO33, FBXO34, FBXO36, FBXO38, FBXO4, FBXO40, FBXO41, FBXO42, FBXO44, FBXO45, FBXO46, FBXO5, FBXO6, FBXO7, FBXO8, FBXO9, FBXW11, FBXW2, FBXW4, FBXW5, FBXW7, FBXW8, G2E3, GAN, GMCL1, GTF2H2, GZF1, HACE1, HECTD1, HECTD2, HECTD3, HECW1, HECW2, HERC1, HERC2, HERC3, HERC4, HERC5, HERC6, HIC1, HIC2, HLTF, HUWE1, IBTK, ITCH, IVNS1ABP, JOSD1, JOSD2, KBTBD11, KBTBD12, KBTBD2, KBTBD3, KBTBD4, KBTBD6, KBTBD7, KBTBD8, KCNA1, KCNA10, KCNA2, KCNA3, KCNA4, KCNA5, KCNA6, KCNA7, KCNB1, KCNB2, KCNC1, KCNC2, KCNC3, KCNC4, KCND1, KCND2, KCND3, KCNG1, KCNG3, KCNRG, KCNS1, KCNS2, KCNS3, KCNV1, KCTD1, KCTD10, KCTD12, KCTD13, KCTD14, KCTD15, KCTD16, KCTD17, KCTD2, KCTD20, KCTD21, KCTD3, KCTD4, KCTD5, KCTD6, KCTD7, KCTD8, KCTD9, KDM2A, KDM2B, KEAP1, KLHL1, KLHL10, KLHL11, KLHL12, KLHL13, KLHL14, KLHL15, KLHL17, KLHL18, KLHL20, KLHL21, KLHL22, KLHL23, KLHL24, KLHL25, KLHL26, KLHL27, KLHL28, KLHL29, KLHL3, KLHL30, KLHL31, KLHL32, KLHL33, KLHL34, KLHL36, KLHL38, KLHL4, KLHL5, KLHL6, KLHL7, KLHL8, KLHL9, KRT8, LGALS3BP, LNX1, LNX2, LONRF1, LONRF2, LONRF3, LRSAM1, LZTR1, MAP3K1, MDM2, MDM4, MEX3A, MEX3B, MEX3C, MEX3D, MGRN1, MIB1, MIB2, MID1, MID2, MKRN1, MKRN2, MKRN3, MNAT1, MOCS3, MPND, MSL2, MUL1, MYCBP2, MYLIP, MYNN, MYSM1, NACC1, NACC2, NAE1, NEDD4, NEDD4L, NEURL2, NEURL3, NFX1, NFXL1, NHLRC1, NOSIP, NSD2, NSMCE1, OBI1, OSTM1, OTUB1, OTUB2, OTUD1, OTUD3, OTUD4, OTUD5, OTUD6A, OTUD6B, OTUD7A, OTUD7B, PAAF1, PAN2, PATZ1, PCGF1, PCGF2, PCGF3, PCGF5, PCGF6, PDZRN3, PDZRN4, PEX10, PEX12, PEX2, PHF7, PHRF1, PJA1, PJA2, PML, POMP, PPIL2, PRKN, PRPF19, PRPF8, PSMA1, PSMA2, PSMA3, PSMA4, PSMA5, PSMA6, PSMA7, PSMA8, PSMB1, PSMB10, PSMB11, PSMB2, PSMB3, PSMB4, PSMB5, PSMB6, PSMB7, PSMB8, PSMB9, PSMC1, PSMC2, PSMC3, PSMC3IP, PSMC4, PSMC5, PSMC6, PSMD1, PSMD10, PSMD11, PSMD12, PSMD13, PSMD14, PSMD2, PSMD3, PSMD4, PSMD5, PSMD6, PSMD7, PSMD8, PSMD9, PSME1, PSME2, PSME3, PSME4, PSMF1, PSMG1, PSMG2, PSMG3, PSMG4, RAB40A, RAB40AL, RAB40B, RAB40C, RABGEF1, RAD18, RAG1, RAPSN, RBBP6, RBCK1, RBX1, RC3H1, RC3H2, RCBTB1, RCBTB2, RCHY1, RFFL, RFPL1, RFPL3, RFPL4A, RFPL4B, RFWD3, RHOBTB1, RHOBTB2, RHOBTB3, RING1, RLIM, RNF10, RNF103, RNF11, RNF111, RNF112, RNF113A, RNF113B, RNF114, RNF115, RNF121, RNF122, RNF123, RNF125, RNF126, RNF128, RNF13, RNF130, RNF133, RNF135, RNF138, RNF139, RNF14, RNF141, RNF144A, RNF144B, RNF145, RNF146, RNF148, RNF149, RNF150, RNF151, RNF152, RNF157, RNF166, RNF167, RNF168, RNF169, RNF17, RNF170, RNF175, RNF180, RNF181, RNF182, RNF183, RNF185, RNF186, RNF187, RNF19A, RNF19B, RNF2, RNF20, RNF207, RNF208, RNF212, RNF213, RNF214, RNF215, RNF216, RNF217, RNF220, RNF24, RNF25, RNF26, RNF31, RNF32, RNF34, RNF38, RNF39, RNF4, RNF40, RNF41, RNF43, RNF44, RNF5, RNF6, RNF7, RNF8, RNFT1, RSPRY1, SAE1, SF3B3, SH3RF1, SH3RF2, SHKBP1, SHPRH, SIAH1, SIAH2, SKP2, SMURF1, SMURF2, SOCS1, SOCS2, SOCS3, SOCS4, SOCS5, SOCS6, SOCS7, SPOP, SPOPL, SPSB1, SPSB2, SPSB3, SPSB4, STAMBP, STAMBPL1, STUB1, SYVN1, TNFAIP1, TNFAIP3, TOPORS, TRAF2, TRAF3, TRAF4, TRAF5, TRAF6, TRAF7, TRAIP, TRIM10, TRIM11, TRIM13, TRIM15, TRIM17, TRIM2, TRIM21, TRIM22, TRIM23, TRIM24, TRIM25, TRIM26, TRIM27, TRIM28, TRIM3, TRIM31, TRIM32, TRIM33, TRIM34, TRIM35, TRIM36, TRIM37, TRIM38, TRIM39, TRIM4, TRIM40, TRIM41, TRIM42, TRIM43, TRIM45, TRIM46, TRIM47, TRIM48, TRIM49, TRIM5, TRIM50, TRIM52, TRIM54, TRIM55, TRIM56, TRIM58, TRIM59, TRIM6, TRIM60, TRIM61, TRIM62, TRIM63, TRIM64, TRIM65, TRIM67, TRIM68, TRIM69, TRIM7, TRIM72, TRIM74, TRIM77, TRIM8, TRIM9, TRIML1, TRIP12, TTC3, TULP4, UBA1, UBA2, UBA3, UBA5, UBA6, UBA7, UBE2A, UBE2B, UBE2C, UBE2D1, UBE2D2, UBE2D3, UBE2D4, UBE2E1, UBE2E2, UBE2E3, UBE2F, UBE2G1, UBE2G2, UBE2H, UBE2I, UBE2J1, UBE2J2, UBE2K, UBE2L3, UBE2L6, UBE2M, UBE2N, UBE2NL, UBE2O, UBE2Q1, UBE2Q2, UBE2QL1, UBE2R2, UBE2S, UBE2T, UBE2U, UBE2V1, UBE2V2, UBE2W, UBE2Z, UBE3A, UBE3B, UBE3C, UBE4A, UBE4B, UBOX5, UBR1, UBR2, UBR3, UBR4, UBR5, UCHL1, UCHL3, UCHL5, UHRF1, UHRF2, UNK, UNKL, USP1, USP10, USP11, USP12, USP13, USP14, USP15, USP16, USP17L2, USP18, USP19, USP2, USP20, USP21, USP22, USP24, USP25, USP26, USP27X, USP28, USP29, USP3, USP30, USP31, USP32, USP33, USP34, USP35, USP36, USP37, USP38, USP39, USP4, USP40, USP42, USP43, USP44, USP45, USP46, USP47, USP48, USP49, USP5, USP50, USP51, USP53, USP54, USP6, USP6NL, USP7, USP8, USP9X, USP9Y, USPL1, VCPIP1, VHL, VPS11, VPS18, VPS41, VPS8, WDSUB1, WSB1, WSB2, WWP1, WWP2, XIAP, YOD1, ZBTB1, ZBTB10, ZBTB11, ZBTB12, ZBTB16, ZBTB17, ZBTB2, ZBTB20, ZBTB22, ZBTB24, ZBTB25, ZBTB26, ZBTB3, ZBTB32, ZBTB33, ZBTB35, ZBTB37, ZBTB38, ZBTB39, ZBTB4, ZBTB40, ZBTB41, ZBTB43, ZBTB44, ZBTB45, ZBTB46, ZBTB48, ZBTB49, ZBTB5, ZBTB6, ZBTB7A, ZBTB7B, ZBTB7C, ZBTB8A, ZBTB9, ZFAND3, ZFAND5, ZFAND6, ZFPL1, ZNF598, ZNRF1, ZNRF2, ZNRF3, ZNRF4, ZRANB1, ZSWIM2
